Paper: PMC11874984
Source: Rummagene, which extracts columns of genes from supplementary tables. Genes are given as human symbols even where the study used another organism, and not in the table's order.

Column: Supplemental_Tables.docx-1-DigNet
Genes (19): AGPAT5 CDKN1A FABP5 FOS HSPA1A IGFBP4 IRF1 JUN JUNB JUND LMNA MALT1 MYC RELA SP1 STAT1 TRIM13 TTC33 ZC3H12A

Column: Supplemental_Tables.docx-1-DUBStepR
Genes (20): ATP1B3 BRD1 CD81 CDC42 CDV3 CREM CSNK1A1 DNAJA1 FYN GRB2 GSPT1 HSP90AA1 HSPD1 IRF7 JOSD1 JUND PAK2 PDCL3 PPP2R5C SMAP2

Column: Supplemental_Tables.docx-1-Seurat
Genes (20): CFD CTNNAL1 ELL2 EMP1 ENDOG HOMER1 METRNL MRPL12 MXRA7 NDUFB8 NFIL3 PMEPA1 RHOQ SRP19 THBS1 TM4SF1 VKORC1 ZFPM1 ZNF787 ZNRF2

Column: Supplemental_Tables.docx-1-sPLS-DA
Genes (20): ATP6V1D BRAF CD81 CDV3 CTNNB1 DNAJC21 EXOSC6 GSK3A JUND MAPK8 MXD4 NUDT4 PPP2CA PPP2R2D RAB21 RIT1 SRP19 TOR1AIP2 UBE2M ZRANB1

Column: Supplemental_Tables.docx-1-SVM-RFE
Genes (19): ARHGAP5 BRD7 CD81 CFD EEF1A1 GSPT1 JUND KLF2 METRNL MXI1 NDUFB8 NDUFC2 PLCG2 PPP2R5C PSMA2 RAP2B SMAP2 SRP19 TM4SF1

Column: Supplemental_Tables.docx-2-Source
Genes (14): AKT3 DVL3 GADD45A GSK3B JUN MTOR NCOA1 NOTCH2 NRAS PIK3CB PIK3CD RAF1 SHC1 SOS1

Column: Supplemental_Tables.docx-2-Target
Genes (48): AKT1 AKT2 AKT3 APC ARAF BAK1 BAX BRAF CDK4 CDK6 CDKN1A CSNK1A1 CTNNB1 DDB2 DVL2 DVL3 E2F3 GADD45A GADD45B GADD45G GRB2 GSK3B HRAS KRAS MAP2K1 MAP2K2 MAPK1 MAPK3 MTOR MYC NCOA3 NFKB2 NOTCH1 NOTCH2 NRAS PIK3CB PIK3CD PIK3R1 POLK PTEN RAF1 RB1 RPS6KB1 RPS6KB2 SHC1 SOS1 SP1 TP53

Column: Supplemental_Tables.docx-2-Source_1
Genes (10): ARAF DDB2 GADD45G HRAS KRAS MYC NOTCH1 PTEN RPS6KB2 SP1

Column: Supplemental_Tables.docx-2-Target_1
Genes (51): AKT1 AKT2 AKT3 APC ARAF BAK1 BAX BRAF CDK4 CDK6 CDKN1A CSNK1A1 CTNNB1 DDB2 DVL2 DVL3 E2F3 FOS GADD45A GADD45B GADD45G GRB2 GSK3B HRAS KRAS LEF1 MAP2K1 MAP2K2 MAPK1 MAPK3 MTOR NCOA1 NCOA3 NFKB2 NOTCH1 NOTCH2 NRAS PIK3CB PIK3CD PIK3R1 POLK PTEN RAF1 RB1 RPS6KB1 RPS6KB2 SHC1 SOS1 SP1 TCF7 TP53

Column: Supplemental_Tables.docx-2-Source_2
Genes (13): APC ARAF BAK1 BRAF CDK6 CSNK1A1 DVL3 E2F3 LEF1 MAPK1 PIK3R1 POLK TCF7

Column: Supplemental_Tables.docx-2-Target_2
Genes (47): AKT1 AKT2 AKT3 APC ARAF BAK1 BRAF CDK4 CDK6 CDKN1A CSNK1A1 CTNNB1 DDB2 DVL2 DVL3 E2F3 FOS GADD45A GADD45B GADD45G GRB2 GSK3B HRAS KRAS LEF1 MAP2K1 MAP2K2 MAPK1 MAPK3 MTOR NCOA3 NOTCH1 NOTCH2 NRAS PIK3CB PIK3CD PIK3R1 POLK PTEN RAF1 RB1 RPS6KB1 RPS6KB2 SHC1 SOS1 SP1 TP53

Column: Supplemental_Tables.docx-2-Source_3
Genes (16): AKT1 AKT2 CDK4 DVL2 FOS GADD45B GRB2 MAP2K1 MAP2K2 MAPK1 MAPK3 NCOA3 RB1 RPS6KB1 SP1 TP53

Column: Supplemental_Tables.docx-2-Target_3
Genes (44): AKT1 AKT2 AKT3 APC ARAF BAK1 BRAF CDK4 CDK6 CDKN1A CSNK1A1 DDB2 DVL2 DVL3 E2F3 GADD45A GADD45G GRB2 GSK3B HRAS KRAS MAP2K1 MAP2K2 MAPK1 MAPK3 MTOR MYC NCOA1 NOTCH1 NOTCH2 NRAS PIK3CB PIK3CD PIK3R1 POLK PTEN RAF1 RB1 RPS6KB1 RPS6KB2 SHC1 SOS1 SP1 TP53

Column: Supplemental_Tables.docx-3-Source
Genes (12): AKT3 DVL1 GADD45A JUN MAPK1 MTOR NCOA1 NOTCH2 NRAS PIK3R3 SHC1 SOS1

Column: Supplemental_Tables.docx-3-Target
Genes (49): AKT1 AKT2 AKT3 APC ARAF BAK1 BRAF BRCA2 CDK4 CDK6 CDKN1A CTNNB1 DDB2 DVL1 DVL2 DVL3 E2F3 ESR1 ESR2 FOS FZD3 FZD6 GADD45A GADD45B HRAS IGF1 JUN LEF1 MAP2K1 MAP2K2 MAPK1 MTOR NCOA1 NOTCH1 NOTCH2 PIK3CA PIK3CB PIK3CD PIK3R3 POLK PTEN RAF1 RPS6KB1 RPS6KB2 SHC1 SOS1 SP1 TP53 WNT10A

Column: Supplemental_Tables.docx-3-Source_1
Genes (16): BRAF CCND1 CDK6 DDB2 ESR1 FZD3 FZD6 HRAS KRAS MAPK1 MYC NFKB2 NOTCH1 PTEN RPS6KB2 SP1

Column: Supplemental_Tables.docx-3-Target_1
Genes (57): AKT1 AKT2 AKT3 APC ARAF BAK1 BAX BRAF BRCA2 CCND1 CDK4 CDK6 CDKN1A CSNK1A1 CTNNB1 DDB2 DVL1 DVL2 DVL3 E2F3 ESR1 ESR2 FOS FZD3 FZD6 GADD45A GADD45B GRB2 GSK3B HRAS IGF1 KRAS LEF1 MAP2K1 MAP2K2 MAPK1 MTOR NCOA1 NCOA3 NOTCH1 NOTCH2 NRAS PIK3CA PIK3CB PIK3R1 PIK3R3 POLK PTEN RAF1 RB1 RPS6KB1 RPS6KB2 SHC1 SOS1 SP1 TP53 WNT10A

Column: Supplemental_Tables.docx-3-Source_2
Genes (17): APC BAK1 CDKN1A CTNNB1 DVL3 E2F3 ESR1 GSK3B LEF1 PIK3CA PIK3CB PIK3R1 POLK RAF1 SOS1 TCF7 WNT10A

Column: Supplemental_Tables.docx-3-Target_2
Genes (52): AKT1 AKT2 AKT3 APC ARAF BAK1 BAX BRAF BRCA2 CDK4 CDK6 CDKN1A DDB2 DVL1 DVL2 DVL3 E2F3 ESR1 ESR2 FOS FZD3 FZD6 GADD45A GRB2 GSK3B HRAS IGF1 KRAS LEF1 MAP2K1 MAP2K2 MAPK1 MTOR NCOA1 NCOA3 NOTCH1 NOTCH2 PIK3CA PIK3CB PIK3R1 PIK3R3 POLK PTEN RAF1 RB1 RPS6KB1 RPS6KB2 SHC1 SOS1 SP1 TCF7 WNT10A

Column: Supplemental_Tables.docx-3-Source_3
Genes (16): AKT1 AKT2 BRCA2 CDK4 DVL2 ESR2 GADD45B GRB2 IGF1 MAP2K1 MAP2K2 MAPK1 NCOA3 RPS6KB1 SP1 TP53

Column: Supplemental_Tables.docx-3-Target_3
Genes (48): AKT1 AKT2 AKT3 APC ARAF BAK1 BRAF BRCA2 CDK6 CDKN1A CSNK1A1 DDB2 DVL1 DVL2 DVL3 E2F3 ESR1 ESR2 FZD3 FZD6 GADD45A GADD45B GRB2 HRAS IGF1 LEF1 MAP2K1 MAP2K2 MAPK1 MTOR NCOA1 NCOA3 NFKB2 NOTCH1 NOTCH2 PIK3CA PIK3CB PIK3CD PIK3R1 PIK3R3 POLK PTEN RAF1 RPS6KB1 RPS6KB2 SP1 TP53 WNT10A

Column: Supplemental_Tables.docx-4-Source
Genes (14): CTNNB1 DVL1 DVL3 FZD7 GADD45A HES1 JUN MTOR NCOA1 NOTCH2 PIK3R3 RAF1 SHC1 SOS1

Column: Supplemental_Tables.docx-4-Target
Genes (25): AKT2 ARAF BAK1 CDKN1A CSNK1A1 DDB2 EGFR FZD7 GADD45A HRAS KRAS MAP2K1 MAP2K2 MAPK1 MAPK3 NCOA1 NFKB2 NOTCH1 PIK3R1 RAF1 RPS6KB1 RPS6KB2 SHC1 SOS1 SP1

Column: Supplemental_Tables.docx-4-Source_1
Genes (7): DDB2 HRAS KRAS NFKB2 RPS6KB2 SP1 TCF7L2

Column: Supplemental_Tables.docx-4-Target_1
Genes (23): AKT2 ARAF BAK1 CDKN1A CSNK1A1 DDB2 E2F3 EGFR FZD7 GADD45A HRAS KRAS MAP2K1 MAP2K2 MAPK1 MAPK3 NFKB2 RAF1 RPS6KB1 RPS6KB2 SHC1 SOS1 SP1

Column: Supplemental_Tables.docx-4-Source_2
Genes (12): ARAF BAK1 CDKN1A CSNK1A1 E2F3 FZD6 HES1 HRAS MAPK1 MYC NOTCH1 PIK3R1

Column: Supplemental_Tables.docx-4-Target_2
Genes (25): AKT2 ARAF BAK1 CDKN1A DDB2 EGFR FGFR1 FZD7 GADD45A HRAS IGF1R KRAS MAP2K1 MAP2K2 MAPK1 MAPK3 NFKB2 NOTCH1 PIK3R1 RAF1 RPS6KB1 RPS6KB2 SHC1 SOS1 SP1

Column: Supplemental_Tables.docx-4-Source_3
Genes (13): AKT1 AKT2 CDK4 FOS GRB2 IGF1R MAP2K1 MAP2K2 MAPK1 MAPK3 RB1 RPS6KB1 SP1

Column: Supplemental_Tables.docx-4-Target_3
Genes (22): AKT2 ARAF BAK1 CCND1 CDKN1A DDB2 FZD7 GADD45A HRAS IGF1R KRAS MAP2K1 MAP2K2 MAPK1 MAPK3 NOTCH3 PIK3R1 RAF1 RPS6KB1 RPS6KB2 SHC1 SOS1

Column: Supplemental_Tables.docx-5-Gene_symbol
Genes (38): AKT1 AKT2 AKT3 APC ARAF BAK1 BRAF CDK6 CDKN1A DDB2 DVL2 DVL3 E2F3 FGFR1 FZD6 FZD7 GADD45A GRB2 HES1 HRAS JUN KRAS MAP2K1 MAP2K2 MAPK1 MAPK3 MTOR MYC NCOA1 NFKB2 NOTCH2 PIK3R1 RAF1 RPS6KB1 RPS6KB2 SHC1 SOS1 SP1

Column: Supplemental_Tables.docx-5-Gene_symbol_1
Genes (37): BAX BRCA2 CCND1 CDK4 CSNK1A1 CTNNB1 DVL1 EGFR ERBB2 ESR1 ESR2 FOS FZD3 GADD45B GADD45G GSK3B IGF1 IGF1R LEF1 LRP5 LRP6 NCOA3 NOTCH1 NOTCH3 NRAS PIK3CA PIK3CB PIK3CD PIK3R3 POLK PTEN RB1 TCF7 TCF7L1 TCF7L2 TP53 WNT10A

Column: Supplemental_Tables.docx-7-Gene_symbol
Genes (50): APOD APOE ATF3 ATP6V1D CD24 CDKN1A CDKN2AIP CKS2 COL1A2 CREM CST3 DCN DNAJB1 DNAJB4 DUSP5 EIF4EBP1 FABP4 FABP5 FNDC3B FOSL2 GADD45B GBP4 GLA GSN HMOX1 HSPA1A HSPA1B HSPH1 ID3 IER2 IER5 IFI27 IFI6 IGFBP4 IGFBP7 ISG15 JUN MAFF MGP MX1 NR4A1 PLAUR RGS16 RHOB SERTAD1 SIRAL2 SOX4 TGIF2 TIMP3 ZBTB16

Column: Supplemental_Tables.docx-7-Gene_symbol_1
Genes (50): AGPAT5 AHI1 AREG B3GNT2 BCL6 BTG2 CD74 CEBPD CHORDC1 DAAM1 DCTN6 DCUN1D1 DDAH2 DFFA DNAJA1 DUSP2 FADS3 FAM53C FGL2 FKBP4 FOSB GCLC HIF1A HOOK3 HSP90AA1 HSPD1 HSPE1 IFRD1 IRF1 JUNB KLF10 KLF2 MAP3K8 MXD1 NR4A2 PFKFB3 PHF23 PLSCR1 PMEPA1 PTS RABIF RGS2 RIT1 STAT1 STMN1 STRN TAP2 TLE3 TUBB2A ZC3H12A

Column: Supplemental_Tables.docx-7-Gene_symbol_2
Genes (50): ANKRD37 ARL4A ARL5B ATL2 BAG3 CACYBP CD9 CHFR CLN8 COMMD3 CREG1 DIP2A DTNBP1 EPSTI1 GADD45A HEXIM1 IER3 IRF7 IRS2 ITCH LYSMD2 MDM2 MGAT2 MRPL40 NAMPT NOAZFP NUDT4 PDCL PDCL3 PPAN PTTG1 RAP2B RBM15 REXO2 RNF103 SDF2L1 SKIL SLC25A4 TGIF1 TRIM13 TTC33 TYMP UBE2E1 UBE2F UBN2 UFSP2 ZCCHC2 ZFAND5 ZFP36 ZNF331

Column: Supplemental_Tables.docx-8-Gene_symbol
Genes (48): ATP1B3 BRD1 CCL2 CDKN1C CFD CLDN4 CSNK2A2 CTNNAL1 CXCL2 DCN EID2 ELL2 EMP1 ENDOG EPB41L2 ERRFI1 EXOSC6 FAM89B HOMER1 JOSD1 JUND MAFG METRNL MRPL12 MXI1 MXRA7 NDUFB8 NFIL3 NNMT PMEPA1 PMF1 PSMA2 RHOQ SAP30 SCGB2A2 SRP19 SYNC TACSTD2 THBS1 TIMP2 TM4SF1 TNFRSF12A UBE2M VKORC1 ZFPM1 ZNF787 ZNRF2 ZSWIM6

Column: Supplemental_Tables.docx-8-Gene_symbol_1
Genes (50): ARHGAP5 ARID1B ATF3 B2M BRAF BRI3 BTBD6 CCNYL1 CD81 CDV3 CEBPD CHPT1 CRIM1 DCTN6 DNAJC21 DST EEF1A1 FABP4 FADS3 FOSL2 FRAT2 GADD45A IER5 IFI27 IRS2 KLF16 NANS NDUFC2 OGFRL1 OTUD1 PLAUR PLCG2 PPP1R14B PTPN12 QKI RAB21 RYBP SAA1 SAP30L SIK3 SLC12A2 SOS2 TAPT1 TESK1 TIPARP TLK2 TP53BP2 TRAPPC10 VEGFB ZBTB16

Column: Supplemental_Tables.docx-8-Gene_symbol_2
Genes (50): ANKRD28 ATP1B1 B4GALT5 BRD7 CD74 CDYL CENPB CHSY1 DAAM1 DYNLL2 FGL2 FURIN GABARAPL1 GSK3A GSPT1 HDGF HECA HIPK1 IFITM3 JMY KCMF1 LACTB LARP1B LMNA LUZP1 MAP3K12 MBD2 MXD4 NFKB1 PGRMC2 PINK1 PLEKHO1 PPAN PPP2CB RAPGEF2 RBM7 RCOR1 RNF169 SFRP1 SIRT1 SLFN11 SMAP2 STARD10 TERF2 TOR1AIP2 TRIM24 UBE2O UBE2Q1 ZBTB10 ZRANB1

Column: Supplemental_Tables.docx-9-T_cell_pathway_1
Genes (28): BCL10 CDC42 DLG1 FOS FYN GRB2 HRAS JUN KRAS MALT1 MAP2K1 MAP2K2 MAPK1 MAPK14 NCK1 NCK2 NFATC1 NFATC2 NFATC3 NRAS PAK2 PPP3CA PPP3CC PPP3R1 RAF1 RHOA SOS1 SOS2

Column: Supplemental_Tables.docx-9-T_cell_pathway_3
Genes (28): AKT1 AKT2 AKT3 CBLB CDK4 GSK3B IKBKB MAP2K7 MAP3K8 MAPK8 MAPK9 NFKB1 NFKBIA NFKBIB PDPK1 PIK3CA PIK3R1 PPP2CA PPP2CB PPP2R1A PPP2R2A PPP2R2D PPP2R3C PPP2R5A PPP2R5C PPP2R5E PTPN11 RELA

Column: Supplemental_Tables.docx-9-Breast_cancer_pathway_1
Genes (28): AKT1 AKT2 AKT3 APC BRAF CDKN1A FOS FRAT2 GRB2 GSK3B HRAS JUN KRAS MAP2K1 MAP2K2 MAPK1 MYC NCOA1 NCOA3 NFKB2 NRAS PIK3CA PIK3R1 PTEN RAF1 SOS1 SOS2 SP1

Column: Supplemental_Tables.docx-9-Breast_cancer_pathway_3
Genes (9): BAX CDK4 CDK6 CSNK1A1 CTNNB1 GADD45A GADD45B POLK RB1

Column: Supplemental_Tables.docx-10-HSPA1B
Genes (45): APOD APOE ATF3 ATP6V1D CD24 CDKN1A CDKN2AIP CKS2 COL1A2 CREM CST3 DCN DNAJB1 DNAJB4 DUSP5 EIF4EBP1 FABP4 FABP5 FNDC3B FOSL2 GADD45B GLA GSN HMOX1 HSPA1A HSPH1 ID3 IER2 IER5 IFI27 IFI6 IGFBP4 IGFBP7 JUN MAFF MGP MX1 NR4A1 PLAUR RGS16 RHOB SERTAD1 SOX4 TGIF2 TIMP3

Column: Supplemental_Tables.docx-10-ZBTB16
Genes (45): AGPAT5 AHI1 AREG B3GNT2 BCL6 BTG2 CD74 CHORDC1 DCTN6 DDAH2 DFFA DNAJA1 DUSP2 FADS3 FAM53C FKBP4 GBP4 GCLC HIF1A HOOK3 HSP90AA1 HSPD1 HSPE1 IFRD1 IRF1 ISG15 JUNB KLF2 MAP3K8 MXD1 NR4A2 PFKFB3 PHF23 PLSCR1 PMEPA1 PTS RABIF RGS2 RIT1 STAT1 STMN1 STRN TLE3 TUBB2A ZC3H12A

Column: Supplemental_Tables.docx-10-KLF10
Genes (45): ANKRD37 ARL5B ATL2 BAG3 CD9 CEBPD CLN8 DAAM1 DCUN1D1 DIP2A DTNBP1 FGL2 FOSB GADD45A HEXIM1 IER3 IRF7 IRS2 ITCH MDM2 MGAT2 MRPL40 NAMPT NOAZFP NUDT4 PDCL PDCL3 PPAN PTTG1 RAP2B RBM15 RNF103 SDF2L1 SLC25A4 TGIF1 TRIM13 TTC33 TYMP UBE2F UBN2 UFSP2 ZCCHC2 ZFAND5 ZFP36 ZNF331

Column: Supplemental_Tables.docx-10-COMMD3
Genes (44): ARL4A ATP1B3 BRD1 CACYBP CDKN1C CFD CHFR CLDN4 CREG1 CTNNAL1 CXCL2 EID2 ELL2 EMP1 ENDOG EPSTI1 ERRFI1 EXOSC6 HOMER1 JUND LYSMD2 METRNL MRPL12 MXI1 MXRA7 NDUFB8 NFIL3 PMF1 PSMA2 RHOQ SAP30 SCGB2A2 SKIL SRP19 SYNC THBS1 TIMP2 TM4SF1 UBE2E1 UBE2M VKORC1 ZFPM1 ZNF787 ZNRF2

Column: Supplemental_Tables.docx-10-MAFG
Genes (44): ARHGAP5 ARID1B B2M BRAF BRI3 BTBD6 CCL2 CCNYL1 CD81 CDV3 CHPT1 CRIM1 CSNK2A2 DNAJC21 DST EEF1A1 FAM89B FRAT2 JOSD1 KLF16 NANS NDUFC2 NNMT OGFRL1 OTUD1 PLCG2 PPP1R14B PTPN12 QKI RAB21 SAA1 SAP30L SIK3 SLC12A2 SOS2 TACSTD2 TAPT1 TIPARP TLK2 TNFRSF12A TP53BP2 TRAPPC10 VEGFB ZSWIM6

Column: Supplemental_Tables.docx-10-RYBP
Genes (45): ANKRD28 ATP1B1 B4GALT5 BRD7 CDYL CENPB CHSY1 DYNLL2 FURIN GABARAPL1 GSK3A GSPT1 HDGF HECA HIPK1 IFITM3 JMY KCMF1 LACTB LARP1B LMNA LUZP1 MBD2 MXD4 NFKB1 PGRMC2 PINK1 PLEKHO1 PPP2CB RAPGEF2 RBM7 RCOR1 RNF169 SFRP1 SIRT1 SLFN11 SMAP2 STARD10 TERF2 TOR1AIP2 TRIM24 UBE2O UBE2Q1 ZBTB10 ZRANB1

Column: Supplemental_Tables.docx-10-FYN
Genes (45): AKT1 AKT2 AKT3 BCL10 CDC42 DLG1 FOS GRB2 GSK3B HRAS IKBKB KRAS MALT1 MAP2K1 MAP2K2 MAP2K7 MAPK1 MAPK14 MAPK8 MAPK9 NCK1 NCK2 NFATC1 NFATC2 NFATC3 NFKBIA NFKBIB NRAS PAK2 PDPK1 PIK3CA PIK3R1 PPP2CA PPP2R1A PPP2R2A PPP2R2D PPP2R3C PPP3CA PPP3CC PPP3R1 PTPN11 RAF1 RELA RHOA SOS1

Column: Supplemental_Tables.docx-10-PPP2R5E
Genes (23): APC BAX CBLB CDK4 CDK6 CSNK1A1 CTNNB1 EPB41L2 MAP3K12 MYC NCOA1 NCOA3 NFKB2 POLK PPP2R5A PPP2R5C PTEN RB1 REXO2 SIRAL2 SP1 TAP2 TESK1

Column: Supplemental_Tables.docx-11-A1BG
Genes (158): AADAC ABCA10 ABCA2 ABCA7 ABCA8 ABCA9 ABCB1 ABCB4 ABCB9 ABCC10 ABCD2 ABHD14A ABI3BP ADAM12 ADAM28 ADAMTS15 ADAMTS5 ADH1B ADH1C ADM2 ADORA2A ADPRHL1 ADRA2A AEBP1 AFF3 AGAP2 AGFG2 AGK AGTR1 AIG1 AIM2 AKAP19 AKAP5 AKAP7 AKNA ALDH1L2 ALDOA ALG12 ALG14 ALKBH6 ALOX5 ALX4 AMBRA1 AMN AMPD1 AMPH ANGPT1 ANGPT4 ANGPTL1 ANK2 ANK3 ANKMY1 ANKRD28 ANKRD39 ANO1 ANO9 ANTXR1 ANXA1 ANXA5 AOX1 AP1M2 AP1S3 AP3M2 AP4B1 APBA2 APCDD1 APOBEC3D APOBEC3H AR ARAP2 ARHGAP24 ARHGDIA ARHGEF17 ARID3A ARL11 ARL4C ARL6IP4 ARMH1 ARPC1B ASB2 ASNS ASPN ATAD3C ATG16L1 ATG4A ATP1B2 ATP2A3 ATP5F1A ATP5F1D ATP5F1E ATP5MC2 ATP5MC3 ATP5MF ATP5MG ATP6V0B ATP6V0C ATP8A1 ATXN7 ATXN7L1 AUTS2 AVEN AVPR1A B9D1 BACH2 BAHCC1 BANK1 BCAS4 BCL11A BCL11B BCL9L BCOR BEX5 BGN BHLHA15 BHLHE22 BHMT2 BICC1 BIK BLK BLNK BMF BMP6 BMPER BRD1 BRSK1 BSCL2 BST1 BTBD9 BTK C11orf21 C11orf24 C11orf58 C14orf132 C16orf89 C1QTNF2 C1QTNF6 C1S C5orf46 CCDC32 CFAP410 CLMB CYBC1 DEPP1 DGLUCY DORIP1 ECRG4 GRK2 PALM2AKAP2 PGGHG POU2AF2 RHEX RIOX1 SELENOH SHFL STUM TLE5 TOP6BL VSIR

Column: Supplemental_Tables.docx-11-JAKMIP2
Genes (152): CSKMT IRAG1 IRAG2 JOSD1 JSRP1 JTB JUN KAZALD1 KBTBD8 KCNA3 KCNE4 KCNH8 KCNJ8 KCNK12 KCNMB4 KCNN3 KCNT2 KCTD1 KCTD13 KDELR2 KHDRBS2 KIF20B KIF21A KIF21B KIF3A KIF5C KIRREL1 KLHDC7B KLHL14 KLHL6 KLK10 KLK5 KLK6 KLK7 KLK8 KLRB1 KLRC1 KLRC2 KLRC3 KLRD1 KLRK1 KNTC1 KRT10 KRT14 KRT15 KRT16 KRT17 KRT19 KRT23 KRT5 KRT6B KRT8 KRT81 KRT86 KRTCAP3 L1TD1 LAD1 LAG3 LAIR2 LALBA LAMA1 LAT2 LCN10 LDB3 LEPROTL1 LFNG LGALS7B LGI4 LHFPL6 LIME1 LMF1 LMNB1 LONRF2 LOX LPAR1 LPAR2 LPAR5 LPIN3 LRFN5 LRIG1 LRP11 LRP3 LRRC15 LRRC17 LRRN4CL LTA LUM LY86 LY9 LY96 MADD MAL2 MAN2B1 MANEA MAP2K5 MAP3K9 MAP4K1 MAP4K2 MAPK10 MARF1 MATK MB MCM6 MCOLN3 MDFI MDK ME3 MEF2B MEF2C MEI1 MEIS2 MEIS3 METRN MFAP2 MFAP4 MFAP5 MFHAS1 MIA MICB MIF MIXL1 MME MMP10 MMP11 MMP12 MMP23B MOCS1 MORF4L1 MPHOSPH9 MPP7 MPZL3 MRGPRF MRPL1 MRPS24 MS4A1 MXRA5 MXRA8 MYBL1 MYH11 MYL9 MYOC NAPSA NBPF15 NCCRP1 NCF1 NCF4 OGA POGLUT3 PRORP RELCH TMEM131L WASHC4

Column: Supplemental_Tables.docx-11-CYGB
Genes (157): ANTKMT CALHM6 CCN1 CIAO2A CIBAR1 CIBAR2 CYP26B1 CYP2R1 CYP4X1 CYRIA CYRIB DAD1 DAPP1 DARS1 DCLK1 DCN DDR1 DDX60 DENND1C DENND2A DENND2C DENND5B DERL3 DIPK1A DKK3 DMKN DNAJB9 DOCK10 DOK3 DOK6 DPEP1 DPP4 DPT DSP DTHD1 DUSP10 DUSP16 DUSP5 E2F5 EAF2 ECM2 EDARADD EDC4 EDEM2 EDIL3 EDN2 EDNRA EEF1A1 EEF1G EEIG1 EGFR EHF EID1 EIF1AX EIF2AK3 EIF2AK4 EIF3I EIF4B EIF4E3 EIF4G2 ELF3 ELF5 ELL3 ELMO2 EMB EML2 EMX2 ENPEP ENPP1 EOMES EPB41 EPCAM EPHA1 EPHB6 EPRS1 ERBB3 ERBIN ERCC5 ERN1 ERP29 ESR2 ESRP1 ETS1 ETV7 EVI2A F10 F5 FAAH2 FAM117A FAM162B FAM177B FAM180A FBH1 FBLIM1 FBLN1 FBXO17 FBXO34 FBXO44 FCER2 FCHO1 FCHSD1 FCHSD2 FCRL1 FCRL2 FCRL3 FCRL5 FCRL6 FCRLA FEN1 FEZ1 FGD2 FGF10 FGF7 FGFBP2 FHL5 FIBIN FICD FKBP11 FMO3 FMOD FN1 FNDC4 FOXF2 FOXP3 FOXS1 FRAT1 FRZB FST FSTL3 FTH1 FTL FXYD3 FXYD5 FYB1 FYN GAB1 GABRP GADD45A GASK1B INTS6L MIGA2 NIBAN1 NIBAN3 OTULINL RETREG1 RETREG3 RIPOR1 RIPOR2 RIPOR3 RTL8B RTL8C SHISAL2A SINHCAF TENT5A TENT5C VEGFD WHRN

Column: Supplemental_Tables.docx-11-PTH1R
Genes (158): CARMIL2 CAVIN1 NECTIN4 PLAAT4 PRAG1 PTMA PTPN22 PTPN4 PTPN6 PTPRCAP PTPRD PTPRF PTPRS PYGO1 PYHIN1 QPCT QPRT QRSL1 RAB11FIP4 RAB24 RAB25 RAB30 RAB33A RAB37 RAB39B RABAC1 RAC3 RALGPS2 RARRES2 RASGRP1 RASL12 RASSF6 RBL1 RBM34 RBM38 RBM8A RBMX RBP5 RBPMS2 RCAN2 RCAN3 REC8 REM1 RERG RERGL RGMA RGS4 RGS5 RHBDD1 RHOBTB2 RIC3 RINL RIPK3 RNASE4 RNASEL RNF125 RNH1 ROPN1 ROPN1B RORA RRAD RSPO3 RTKN2 RUNX3 RWDD1 S100A1 S100A14 S100A2 S100B S100P S1PR3 S1PR4 SAMD3 SAP18 SARDH SASH3 SAT1 SATB1 SCAI SCAMP5 SCARA3 SCARA5 SCN4B SCNN1B SDC1 SDK1 SEC11A SEC11C SEC24A SEL1L SEL1L3 SELENOK SELENOM SELENOP SELENOT SELENOW SELL SEMA3D SEMA4B SEMA5A SEMA7A SERBP1 SERPINA5 SERPINB5 SERPING1 SERTAD4 SF1 SFMBT1 SFN SFRP2 SGCA SGCD SGCE SGIP1 SGSM3 SH2B2 SH2D2A SHOX2 SIDT1 SIK1 SIK3 SIL1 SIRPG SIT1 SKIC2 SKP1 SLA2 SLAMF1 SLAMF6 SLAMF7 SLC17A7 SLC17A9 SLC1A4 SLC22A17 SLC22A3 SLC25A27 SLC25A42 SLC26A5 SLC2A10 SLC2A11 SLC35F2 SLC38A1 SLC38A5 SLC7A1 SLC7A2 SLCO1C1 SLFN12L SLIT2 SLIT3 SMAD7 SMOC2 SMPDL3B SNAI3 SNRPB SNX20 SNX22 SNX25 SOD3

Column: Supplemental_Tables.docx-11-C5orf56
Genes (158): ADA2 AOPEP BICDL1 CAB39L CACNB2 CACNB4 CADM1 CADPS2 CALB2 CALD1 CALM1 CALML5 CAMK4 CANX CAP1 CARD11 CASK CASP10 CASP6 CASP8 CASQ2 CBFA2T3 CCBE1 CCDC102B CCDC112 CCDC141 CCDC8 CCL19 CCL21 CCL3L3 CCL4 CCL5 CCN2 CCPG1 CCR10 CCR4 CCR6 CD180 CD19 CD1D CD200R1 CD22 CD226 CD24 CD244 CD247 CD248 CD28 CD37 CD38 CD3E CD3G CD40LG CD72 CD74 CD79A CD79B CD83 CD8B CD96 CD99 CDC14A CDC20 CDCA7L CDH1 CDH6 CDKN2A CDO1 CDON CEACAM21 CENATAC CENPK CENPM CEP78 CFB CFL2 CHAC1 CHI3L1 CHI3L2 CHL1 CHPF CHRDL1 CHRNB1 CHST2 CIITA CILP CISH CLDN3 CLDN7 CLEC11A CLEC17A CLEC2D CLEC3B CLN3 CLPTM1L CLSTN2 CMBL CNFN CNNM3 CNOT6L CNR2 CNTFR CNTN3 COBLL1 COCH COL10A1 COL11A1 COL14A1 COL19A1 COL1A1 COL1A2 COL3A1 COL4A3 COL4A4 COL5A2 COL6A1 COL6A2 COL6A3 COL6A6 COL7A1 COL9A2 COL9A3 COMP COPE COPZ2 CORO2A CORO2B COX4I2 CPEB1 CPNE5 CPNE7 CPXM1 CPZ CR2 CRABP1 CREB3L2 CRELD2 CREM CRTAM CSNK1G2 CSPG4 CSRNP3 CTH CTLA4 CTSK CXCL12 CXCL13 CXCL17 CXCL6 CXCR5 CXCR6 CXXC5 MCUB MIA2 PAXX TASL TCIM WASHC3

Column: Supplemental_Tables.docx-11-NCK2
Genes (158): BEX3 CAVIN3 COXFA4L2 LTO1 NCR3 NCS1 NDN NEDD4L NEDD8 NEGR1 NEIL1 NEK8 NEXN NFXL1 NIPAL3 NKD2 NKG7 NLGN1 NOP10 NOTCH3 NOVA1 NOX4 NR2F1 NRIP2 NSA2 NT5DC2 NTRK2 NTRK3 NUAK2 NUCLEOLIN OGN OLFML1 OMD ORAI1 OSBPL10 OSBPL3 OSR2 P2RX1 P2RX5 P2RY10 P2RY8 PA2G4 PAGE2 PAIP2B PAMR1 PAOX PAPPA PAQR8 PARD6G PARM1 PARP15 PARP16 PARP8 PASK PATL2 PAX3 PAX5 PBX4 PBXIP1 PCDH7 PCDH9 PCDHB16 PCNX1 PCNX2 PCOLCE PCOLCE2 PCP4 PDCL3 PDE1A PDE3A PDE3B PDE4D PDE5A PDE7A PDGFRA PDGFRB PDGFRL PDIA3 PDK1 PDPN PDZK1IP1 PELI1 PENK PFN1 PFN2 PGAP1 PGK1 PHGDH PHKG1 PHLPP2 PHYHIP PIGB PIK3CG PIK3IP1 PIM2 PIP4K2A PIP4K2C PIP5K1B PITPNC1 PKDCC PKHD1L1 PKIA PKP1 PKP3 PLA2G2A PLAC8 PLCD1 PLCG1 PLCL2 PLEKHH2 PLN PLP1 PLXDC1 PLXNA4 PMEPA1 PNOC PNRC1 PNRC2 POC5 PODN PODNL1 POLD4 POLR1D POLR2J3 POLR3E POMP POU2AF1 POU2F2 PPIB PPL PPP1R13B PPP1R14A PPP1R16B PPP1R1B PPP2R5C PRDM6 PRDX4 PRELID1 PRELP PRF1 PRICKLE2 PRKCA PRKCQ PRKG1 PRKX PRR16 PRR5L PRR7 PRRX1 PRRX2 PRSS8 PSAT1 PSD PTCH2 PTGDS PTGER4 PTGES STN1

Column: Supplemental_Tables.docx-11-GALNT10
Genes (157): ARHGAP45 DRC9 GALNT3 GALT GAPDH GAPT GAS1 GDF10 GDF11 GEN1 GET4 GFI1 GFPT2 GFRA1 GGH GGT5 GHITM GHR GIMAP1 GKAP1 GLCCI1 GLI2 GLIPR1 GLIS1 GLMN GLT8D2 GNAS GNG7 GPC3 GPC4 GPC6 GPR160 GPR171 GPR174 GPR18 GPR20 GPR25 GPR65 GPRC5C GPRIN3 GPX1 GPX8 GRAMD1B GRAMD1C GRAP2 GRB14 GRB2 GRIA3 GRID1 GRIP2 GSC GSTA1 GSTO2 GUCY1A1 GUCY1A2 GUCY1B1 GUCY2C GZMK GZMM H1-0 H1-10 H2AJ H2AX H2AZ1 H3-3A H3-3B H4C3 HAND2 HAS2 HAUS3 HELB HERPUD1 HEY2 HEYL HIGD1B HIPK1 HIPK2 HLA-A HLA-DMA HLA-DMB HLA-DOA HLA-DOB HLA-DPA1 HLA-DPB1 HLA-DQA1 HLA-DQA2 HLA-DQB1 HLA-DRA HLA-DRB1 HLA-DRB5 HMGA2 HMGN4 HNRNPA0 HNRNPA3 HNRNPF HNRNPM HNRNPU HOMER2 HOOK1 HOPX HOXC8 HOXC9 HP1BP3 HRC HSD11B1 HSD11B2 HSD17B8 HSH2D HSPA12A HSPB2 HSPB7 HTRA3 HVCN1 ICOS IFFO2 IFI27L1 IFITM2 IGF2 IGFBP4 IGFBP7 IGSF10 IKBKE IKZF1 IKZF2 IKZF3 IL11RA IL12RB1 IL12RB2 IL17D IL18R1 IL18RAP IL2 IL21R IL23A IL2RB IL32 IL34 IL7R INMT IPCEF1 IQGAP2 IRF4 IRF6 IRF8 ISCU ISLR ISM1 ISYNA1 ITGA4 ITGA7 ITGA8 ITIH5 ITK JPT1 LARGE2 NOP53 RACK1

Column: Supplemental_Tables.docx-11-SORL1
Genes (159): CEMIP2 DENND2B ELOB FAABTP PIP4P1 SOX15 SOX5 SPAG4 SPARC SPART SPATA13 SPCS1 SPIB SPINK2 SPINT1 SPN SPNS3 SPOCK1 SPOCK2 SQSTM1 SRPX SRRM1 SSC5D SSR2 SSR4 ST6GAL1 ST6GALNAC6 ST8SIA1 STAC2 STAG3 STAMBPL1 STAP1 STAT4 STEAP1 STEAP2 STING1 STRBP SUPT3H SUSD2 SVEP1 SYK SYNGR1 SYNGR2 SYNM SYNPO2 SYTL2 SYTL3 SYVN1 TAC1 TADA2B TARS3 TAS1R3 TBCEL TBX15 TBX2 TCEAL5 TCEAL7 TCF25 TCF7 TCL1A TDO2 TESK2 TET1 TEX9 TFAP2A TFAP2C TFB1M TFCP2L1 TGFB1 THAP2 THAP6 THBS2 THBS4 THEMIS THRAP3 THY1 TIMP1 TIMP3 TIMP4 TLCD4 TLR10 TLR6 TM7SF2 TMED10 TMEM116 TMEM120B TMEM132C TMEM140 TMEM156 TMEM200B TMEM71 TMIGD2 TMSB10 TNFRSF13B TNFRSF13C TNFRSF17 TNFRSF25 TNFSF14 TNFSF8 TNFSF9 TNIK TNN TNNT3 TNXB TOB1 TOMM20 TOR3A TOX2 TP53INP1 TPD52 TPM2 TPPP3 TPRG1 TRAPPC10 TRAPPC2 TRAT1 TRDMT1 TRIB1 TRIM29 TRIM52 TRIM9 TRO TRPC6 TRPV3 TSPAN11 TSPAN32 TSPYL2 TTC13 TTC16 TTC9 TTLL7 TTYH1 TUB TUBB2B TWIST1 TWIST2 TXK TXLNB TXNDC5 TYSND1 UBASH3A UBC UBE2C UBE2D2 UBE2D3 UBXN1 UGT8 UQCRHL USP20 USP36 UXT VAPA VAV3 VCP VDAC2 VGLL1 VGLL3 VILL VIT

Column: Supplemental_Tables.docx-11-WASF3
Genes (62): BUD23 CCN4 CCN5 CYB561D1 CYB561D2 CYCS ITM2B ITPRIPL1 JAKMIP1 NSD3 POLR1H PTGES3 PTGFR PTGIS TCEAL9 TNFRSF13B TNFRSF13C TUT4 VNN2 VPREB3 VTCN1 WFDC1 WNT10A WNT11 WNT16 WNT2 XCL1 XCL2 XG YWHAB ZAP70 ZBED4 ZBP1 ZBTB1 ZBTB32 ZC3H12D ZDBF2 ZDHHC23 ZFAND5 ZFHX4 ZFP14 ZFPM1 ZFYVE28 ZGPAT ZNF101 ZNF14 ZNF165 ZNF215 ZNF266 ZNF275 ZNF296 ZNF410 ZNF414 ZNF460 ZNF600 ZNF675 ZNF683 ZNF76 ZNF831 ZNF860 ZNF862 ZNRF2
